Paper: PMC2753792
Gene lists read by software from the paper's tables and supplementary files (Rummagene). Names were converted to human gene symbols, whatever the organism studied; row order is not kept.

Column: v1.xml-Table_1-Gene
Genes (7): FGF18 GAPDH NFAT5 NFATC1 NFATC2 NFATC3 NFATC4
